Paper: PMC12696717
Gene lists read by software from the paper's tables and supplementary files (Rummagene). Names were converted to human gene symbols, whatever the organism studied; row order is not kept.

Column: supplementary_table_1_cumulative_quantification_bbaf662.xlsx-Sheet1-Kinase_Name
Genes (408): CAMKK2, GAK, EPHB2, ERBB4, MYLK2, PIK3C2B, CSNK1G3, TTK, TRIM66, CDK13, IRAK1, STK32C, DCLK3, CSF1R, MOK, CERT1, SMG1, NRBP2, TRIO, ROCK2, PAK1, BMP2K, MYLK3, PHKA1, TAOK3, PIK3R1, ERN2, TNIK, YES1, BRD1, PIM2, NRBP1, NRK, ULK2, PIKFYVE, PFKFB3, BRSK2, MYLK, CDK18, AAK1, PIP4K2A, STK32B, AKT3, STK35, PINK1, CSNK1E, BAZ1A, PRKCI, PTK2B, MAP2K1, PRKD3, NLK, PKN3, CAMK2B, DYRK4, MAP3K11, EPHB4, PRKAG2, LTK, BRD9, STK25, BRD7, WEE2, CSNK1A1L, PDK3, MAP3K9, BRD8, RIPK4, RNASEL, SGK3, TGFBR3, SIK3, BTK, PRKAR1A, RIOK1, HUNK, HCK, CDKL5, MST1R, MAP4K2, KSR1, MAP3K13, AXL, BRDT, PDPK1, RPS6KB1, EIF2AK3, SPHK2, DDR1, CAMK2G, WNK4, MAP3K10, SGK2, MKNK1, PKN1, SRC, ALPK1, MAST4, CSNK1G2, PRKAA2, TNK2, CAMK2A, BCR, MAP2K3, WNK2, VRK3, TRPM7, CSNK1G1, TNK1, CLK1, CDK10, PRKDC, RAF1, PRKX, FGFR2, PIK3R6, NEK6, DCAF1, PASK, FES, HASPIN, ALPK3, LIMK1, LYN, ATR, MAPK6, RPS6KA3, PI4KB, MAPK4, LMTK2, FGFR1, CDK12, CDK11B, PKN2, STK26, TEX14, DYRK1A, PIK3R4, CAMKK1, PAK3, TRIB2, DDR2, MAP3K14, DCLK2, TLK2, NTRK2, MARK1, MKNK2, BLK, LIMK2, RYK, BAZ1B, ROCK1, BRAF, ABR, BUB1B, WNK1, NEK3, ERN1, CDK8, TAOK1, ULK1, MAP2K7, TAF1, RPS6KA6, TBCK, FLT1, GUCY2D, PAK2, CDC42BPA, TYRO3, DGKZ, NEK7, MAP2K5, PRKD1, SRPK1, SCYL1, PRKAA1, ITPKC, DCLK1, MAP3K6, GRK5, PNCK, PLK2, MAP3K4, ARAF, TP53RK, WNK3, MAP3K19, MAP3K1, FYN, TRPM6, MARK2, CDK9, FGFR4, PIK3C2A, TSSK1B, STK40, TRRAP, STK17A, CILK1, MAST3, PAK4, TTBK1, CDK11A, HIPK3, MAP3K3, CLK3, TEC, MAPK3, RIOK3, FGFR3, MYO3B, DSTYK, CDC42BPB, FLT4, WEE1, PIP5K1A, EIF2AK2, RIPK1, CDK17, EIF2AK1, CDK14, PRKD2, CDC42BPG, BUB1, PRKAR2A, TTN, SRPK2, EEF2K, CHEK1, PIP5K1B, STK33, STK39, LMTK1, CDK16, BRD2, CSNK1D, STRADA, FASTK, TRIM28, RPS6KA4, ERBB2, OBSCN, ABL2, CSNK1A1, MAP2K2, TXK, HIPK2, CLK4, VRK1, MARK4, MAPK11, PRKCE, STK24, PTK7, SRPK3, MATK, MAPKAPK2, KDR, AURKB, IRAK2, PDGFRA, CAMKV, MAPKAPK3, SIK2, PRAG1, INSR, MAP3K2, SPEG, PEAK1, PRKCH, ERBB3, SIK1, ROS1, PLK3, BRD4, PRKCB, MAPK9, BRSK1, RIPK2, MAP4K3, CAMK4, CDKL2, IRAK3, SGK1, NEK11, PRKAB1, DYRK1B, BRD3, MAP3K5, MYO3A, MAPK10, RPS6KA5, MAST1, CLK2, GSK3A, NUAK2, MAP3K21, NEK5, EGFR, EIF2AK4, MAP3K12, CDKL3, TYK2, LRRK1, PIK3R5, MASTL, DYRK2, ITPKB, MTOR, LATS2, TLK1, STK17B, TAF1L, TTBK2, PRKAR2B, KSR2, LATS1, CDK19, GRK3, MAST2, TRIM24, PAK5, NIM1K, BMPR1B, STK36, RPS6KC1, PI4K2B, ZAP70, PXK, EPHB6, MAP4K5, SCYL2, TSSK2, STK10, ULK4, PLK4, CHEK2, SCYL3, AKT1, ABL1, IGF1R, PRKG2, MAP3K15, MAP2K6, NEK4, PIK3CD, SNRK, PKMYT1, PTK2, MAPK7, MAPK8, ROR1, ITPKA, AURKA, MAP2K4, PRKAR1B, MAP4K4, SBK3, TAOK2, HIPK4, TRIM33, DYRK3, RIPK3, EPHA5, PRKG1, SLK, CAMK1D, FAM20C, ROR2, NEK1, TESK2, NUAK1, RPS6KB2, ALPK2, PDGFRB, TRIB3, MARK3, INSRR, STK4, PLK1, STK3, PSKH1, GSK3B, NEK9, BMPR2, PAK6, PIK3R2, CASK, DAPK2, MAP4K1, STK11, KALRN, TESK1, GTF2F1, MAP3K7, PAN3, CIT, OXSR1, MINK1, ALK, MAP3K20, HIPK1, PIK3C3, PIP5K1C, IKBKB, PI4K2A

Column: supplementary_table_2_kinase_disorder_training_data_bbaf662.xlsx-Sheet1-Kinase_Name
Genes (544): ACVR2A, AMHR2, ITPKB, TYRO3, PRKAR2B, CDK4, STK17B, MAP3K13, YES1, CDK13, MARK3, TEX14, POMK, FYN, SRPK1, STRADB, TESK2, BRD2, MAPK1, PLK3, JAK2, STK24, PKLR, NEK3, PRKCQ, DYRK1A, TSSK2, MAPKAPK3, FASTK, MERTK, STK32C, PIM2, CAMK2B, PRKDC, PKN3, TLK2, DGKA, PI4K2B, PLK1, STK32B, RIPK1, RPS6KB1, TTN, SGK1, TBK1, DAPK2, CDK1, CDK15, MAPK3, PKM, PIK3R2, CDK18, MAPK12, HCK, STK36, ACVRL1, MAPK6, PI4KA, CAMKK2, NME2, BCKDK, CSF1R, PKMYT1, PIK3R4, INSRR, AKT1, BTK, RIOK3, TNK2, SPHK2, PIK3R6, PRKAR1B, GAK, GRK5, BRDT, MYLK3, PIP4K2A, CSNK2A1, PIK3CG, MLKL, PIM3, CSNK1G3, BRD3, BRSK1, MAPKAPK2, BUB1B, EPHA4, ULK3, PIK3CD, BRD7, MAP2K2, EPHA3, IRAK3, ADK, MAP3K14, EEF2K, TRIB3, PTK2, PRKD1, EIF2AK1, TRIB2, MOS, DYRK2, MAST1, RPS6KC1, PIP5K1C, VRK2, TTBK1, PFKFB3, PDPK1, RPS6KB2, PRKCA, MAP3K19, CDC42BPA, NEK2, NEK5, MYO3A, MET, RPS6KA2, KDR, CHEK1, CAMK1D, EIF2AK4, NTRK2, CDKL5, STK35, MAST4, BMX, KALRN, SRPK2, EPHB3, CDK9, PRKX, MYO3B, MAP3K1, LMTK2, PRKAR1A, PRKACB, MAP2K1, CSNK1G1, SGK3, HASPIN, PDIK1L, CLK2, CAMK1, PSKH1, MAP4K4, NPR1, GUCY2F, TGFBR2, PAK3, CDC7, CAMK2G, TYK2, PGK1, CDK6, FGR, VRK3, MAP3K10, PIP4K2B, DDR1, PTK6, HUNK, HIPK1, PRKAA2, ERBB3, PIK3C3, CDKL3, PAK5, MAP3K2, EPHA2, DCAF1, PCK1, FGFR4, STK10, FLT4, RAF1, PAK1, STYK1, TTK, DSTYK, CSNK1A1, PHKA1, SMG1, GSK3B, TGFBR1, ITK, MAPK13, TAF1, ACVR1B, ROR2, PRAG1, PRKCH, RIOK1, RNASEL, DYRK3, STK38, CSNK1A1L, NEK11, ITPKA, MAP3K15, DGKZ, ERN1, BRD4, RPS6KA5, CSNK2B, PXK, CDK2, CASK, GUCY2C, AKT2, MAP4K3, WNK1, STK40, ADCK5, PIK3C2A, DDR2, STK39, BLVRA, PRKG1, LATS1, PDK1, STK17A, RIPK4, LYN, IGF1R, JAK3, JAK1, WHR1, UHMK1, HIPK3, CDK8, EPHB4, FER, PRKAG2, PAK4, MAPK9, DAPK1, CDK19, RET, NTRK3, PLK2, BMP2K, ABR, PRKAA1, SRMS, RPS6KA6, CDK3, PRKD3, TLK1, GTF2F1, EGFR, CDKL1, DCLK2, PIP5K1B, MAP3K9, BRD1, LCK, STK33, TXK, TESK1, SBK3, CDK5, BUB1, MARK2, SYK, ARAF, TP53RK, EPHA8, SRPK3, PIKFYVE, SLK, ATR, CDC42BPB, PASK, RIPK2, ULK4, IRAK1, TBCK, LIMK2, STK3, MYLK2, IRAK2, PDGFRA, RIPK3, NEK1, GUCY2D, GRK4, TRIO, STK25, PDK3, MAP3K5, NPR2, FAM20C, CAMK2A, SGK2, NUAK2, PBK, NIM1K, MAP4K5, BRD9, TNIK, ZAP70, CLK4, MAP4K2, LRRK1, SNRK, CDK7, PNCK, CAMK2D, MAP2K7, PTK2B, NEK4, BCR, WNK3, PKN1, CDK10, MAPK11, MTOR, PIM1, TAOK2, PIK3CA, MARK1, SPHK1, PINK1, ABL2, TRPM7, RPS6KA4, DYRK4, PIK3R3, BMPR1A, AKT3, BRD8, LRRK2, RYK, CDK11B, LIMK1, PIK3R1, PRP4K, ROCK2, SCYL2, PRKACA, MAPK4, PKN2, EPHA5, MST1R, MAP3K6, PIK3R5, LATS2, CAMK4, PRKCE, CAMKV, CDK11A, CDKL2, NUAK1, ANKK1, PI4K2A, TRRAP, CDK14, CLK1, MAPK14, CDK12, MAP3K21, MAPK10, PIP5K1A, ALK, DCLK3, BAZ1A, MELK, MAST3, FRK, CHEK2, GRK6, TEC, AURKA, AURKB, MAP4K1, CSK, SRC, TEK, NEK7, IKBKB, ALPK1, PLK4, EIF2AK2, CDK16, DYRK1B, MAP2K6, AXL, GSK3A, PRKCG, MATK, CDK17, ALPK2, CSNK1E, TSSK6, TNK1, EIF2AK3, WEE2, KIT, AAK1, PRKACG, MAP2K4, MAP3K8, PRKCI, DAPK3, WNK4, VRK1, TGFBR3, CSNK1D, CAMKK1, LTK, NTRK1, MAP3K12, ULK1, PRKG2, BLK, LMTK1, ILK, BAZ1B, WEE1, TRIM28, TSSK4, FGFR2, MKNK1, SPEG, STK31, PI4KB, CHUK, CERT1, ACVR1, BRAF, STK4, PAK2, MAP2K5, PRKCD, CDK20, ERBB2, ABL1, TRIM33, BMPR1B, TSSK1B, MAST2, FGFR3, PIK3CB, PDK2, TRIM66, DCLK1, MYLK, PIP4K2C, PRKCB, STK11, MKNK2, PDGFRB, RPS6KA3, KSR2, STK38L, ADCK2, MUSK, EPHB6, PIK3C2G, PFKP, MINK1, MOK, PAK6, ATM, CLK3, MAP3K4, ERBB4, PRKAB1, PEAK1, NRBP1, EPHA7, PIK3C2B, MAPK8, STK26, IKBKE, ROR1, TAOK3, NEK9, RPS6KA1, HIPK4, TAF1L, CILK1, EPHB1, NRBP2, ROCK1, MARK4, TRIM24, CIT, GRK2, RIOK2, MAP3K3, EPHA1, ERN2, ALPK3, SIK1, TTBK2, MAPK7, PAN3, IRAK4, FGFR1, MAPKAPK5, CDC42BPG, FLT3, TAOK1, BMPR2, FLT1, WNK2, SIK2, GRK3, EPHB2, FES, PRKD2, NRK, STRADA, MAP3K7, PTK7, ULK2, SIK3, PHKG2, NME1, ITPKC, CSNK2A2, KSR1, MAP3K20, PRKAR2A, PRKCZ, MAP3K11, INSR, TRPM6, ROS1, CSNK1G2, MASTL, HIPK2, BRSK2, NLK, MAP2K3, SCYL3, SCYL1, OBSCN, OXSR1, NEK6, CERK

Column: supplementary_table_3_predicted_disordered_regions_bbaf662.xlsx-Sheet1-Kinase
Genes (517): RPS6KA4, NIM1K, MARK3, STRADA, MAP3K13, CDK16, PNCK, CHEK1, PAK1, LIMK1, STK26, CSNK1D, MAPK4, ROR2, KDR, SYK, NEK2, GUCY2D, TSSK1B, CDKL3, ALPK1, DYRK2, CIT, TRPM6, DMPK, STK4, CDK18, CDC42BPB, ARAF, NEK8, PDIK1L, GRK1, MAP2K2, CDK13, NRK, MAP3K4, ROS1, CHEK2, TSSK4, PTK7, NUAK1, WEE2, AKT2, HIPK1, STK35, VRK1, STK32C, COQ8B, ALK, RIPK3, CAMK4, DAPK3, PLK2, STK16, FYN, IRAK3, PAK5, FRK, MARK1, STK39, PRKAA1, FGFR3, MAP4K5, MAST4, MAP3K20, CDKL2, MAPKAPK5, SIK3, ABR, SLK, LATS1, RPS6KL1, EIF2AK2, POMK, MAP2K7, CDKL4, NLK, ROR1, MAP4K2, MARK2, MYO3B, PIM1, GTF2F1, TNK2, MAPK13, TESK2, TNK1, MATK, TLK2, PXK, SRC, EIF2AK1, ULK1, PSKH2, STK32B, MOS, ERBB2, ABL2, SGK3, PAK6, RIOK2, PINK1, DYRK4, COQ8A, BMX, SGK1, CSNK1G1, MTOR, HIPK2, MAPKAPK2, BUB1B, CDK20, MAP4K1, TGFBR2, MAP3K15, TTN, PIK3R4, ABL1, UHMK1, PSKH1, DYRK3, PRKCG, ADCK1, BRD4, LATS2, CDK19, HASPIN, CDKL1, TRIM33, TAOK1, CAMK1G, NEK3, ACVR2A, TRIB3, PDGFRA, WNK1, GRK5, ADCK2, MAP2K1, MOK, PDK1, IRAK1, MAPK15, NEK10, FASTK, ALPK2, EPHA2, PHKG2, EPHB4, RIOK1, TBK1, TRIM28, MAP3K2, CDK17, CSNK2A2, NEK1, BRSK2, GRK4, FLT1, FER, CDK4, CDC7, CSNK1E, STK3, PTK2B, PRKACG, KSR1, JAK3, TTBK2, TP53RK, MAP3K6, CDK5, GUCY2C, PLK1, FLT4, ROCK2, MYLK2, MAPK9, CAMKV, BAZ1A, PRKD1, BMPR1A, SGK2, MLKL, AXL, NTRK1, ACVR1, LRRK2, MAP2K5, FGFR1, STK11, BMP2K, SBK2, NTRK2, STK17B, RPS6KA1, DYRK1A, TGFBR1, PIM3, BTK, PIM2, RIPK1, MAP3K11, TAOK2, FLT3, SRMS, NTRK3, ILK, PLK4, RNASEL, CAMK2G, ERN2, TAF1, MAP3K9, BRAF, EEF2K, FGFR4, PRKCB, RPS6KA5, ACVR2B, AURKB, PLK3, EGFR, DAPK2, SCYL3, MAP3K21, BLK, CSNK1G2, KSR2, PHKG1, PRKACB, PRKCD, CAMK1, CSF1R, BRD2, ERBB3, CDC42BPG, MAK, PEAK1, GSK3B, NEK7, PDK3, NPR2, STK33, MAP4K3, AURKA, CSNK1G3, FGFR2, ITK, TESK1, STK38L, WNK2, SMG1, CAMKK2, IRAK2, OBSCN, VRK3, IRAK4, MAP2K4, CDKL5, EIF2AK4, CSK, SCYL1, WNK3, LTK, ZAP70, CAMKK1, PDPK1, MYLK, EIF2AK3, ULK3, TLK1, MAPK14, BRSK1, SRPK1, ATM, PTK2, MAPK1, PRKX, JAK1, TYK2, IKBKE, GRK3, CDK8, MAP2K3, KIT, CHUK, PAK3, MAP3K1, PAK4, SRPK3, BUB1, MERTK, TRIM24, STK10, DSTYK, MARK4, RET, MAPK6, EPHA1, IKBKB, MAP3K3, ROCK1, BMPR1B, STK40, TEK, PRKG1, FGR, MASTL, TYRO3, BMPR2, SIK2, MUSK, CDC42BPA, CASK, CSNK1A1, SRPK2, LMTK3, MAP4K4, TIE1, PKN3, ATR, EPHB2, CDK11B, MAST1, GRK2, TAF1L, MKNK2, BLVRA, CDK9, LMTK2, WEE1, CDK15, NRBP2, TTK, EPHB3, STK32A, DDR1, WHR1, MAPK3, CDK11A, RPS6KA6, MYLK3, ULK4, TRPM7, PRKCZ, STK38, STK17A, TTBK1, EPHB1, PRKAA2, RIPK4, RPS6KA2, MAPKAPK3, FES, CDK1, GRK7, CSNK1A1L, ERBB4, PRKCI, PRKCQ, ANKK1, TSSK2, TEX14, PKN1, MAP3K10, EPHB6, STK31, ACVR1B, AMHR2, CDK12, MAPK11, TSSK6, MAST3, TEC, RYK, MAPK8, LMTK1, MAP3K12, PTK6, DCLK2, CLK3, EPHA8, MAPK7, DAPK1, TNNI3K, ALPK3, MAP3K19, MAP3K7, MET, CILK1, EPHA10, CDK6, SNRK, PASK, RIPK2, PRKD2, MYO3A, GAK, MAP3K14, DYRK1B, PKMYT1, VRK2, AAK1, ERN1, MAPK10, GSK3A, HCK, TRIO, NEK4, HIPK3, MYLK4, NEK11, PRAG1, CAMK2D, PRKCA, SCYL2, RPS6KB1, INSR, STKLD1, PAK2, TNIK, PRKACA, SBK1, STYK1, TSSK3, LCK, CDK7, AKT1, PDGFRB, CLK1, MAP3K8, RSKR, ACVRL1, CDK14, MST1R, LIMK2, PRKCH, MAP3K5, TAOK3, EPHA5, IGF1R, MINK1, MELK, RPS6KA3, EPHA3, HIPK4, ULK2, YES1, CLK2, JAK2, MAPK12, NUAK2, CSNK2A1, BRDT, OXSR1, NPR1, PDK4, BRD3, CAMK1D, RAF1, TRIM66, PBK, PKDCC, SIK1, CAMK2A, TBCK, INSRR, TRIB1, EPHA6, CAMK2B, EPHA7, CLK4, PRKCE, PRKD3, CDK3, DCAF1, EPHA4, LYN, DCLK1, PRP4K, TRIB2, PRKG2, SPEG, NEK5, BCR, CDK2, BAZ1B, MAST2, AKT3, STRADB, NEK6, NRBP1, SBK3, CDK10, DDR2, TRRAP, MKNK1, RPS6KB2, NEK9, ACVR1C, STK25, HUNK, PKN2, RIOK3, RPS6KC1, CERT1, STK36, GRK6, AURKC, KALRN, PRKDC, STK24, MAP2K6, DCLK3, LRRK1, WNK4

Column: supplementary_table_4_short_disorder_scores_bbaf662.xlsx-Sheet1-Kinase
Genes (459): TTN, ALK, PIK3R4, PINK1, PAK1, PRKD3, MAP3K15, STK10, TRPM7, CERT1, STK38L, EPHA8, ATR, CASK, PTK2, CDC42BPB, IRAK2, NTRK1, PBK, EPHB4, CSNK1A1L, ROR2, TXK, TAOK2, MARK2, PIK3CA, CHEK1, NEK6, SYK, TNIK, TAF1L, WNK4, MAP3K1, BMPR1A, BRDT, EPHA4, STK38, HIPK3, IGF1R, MET, CSNK1D, PXK, PIK3CB, RIPK4, SRC, MAP3K2, MAP2K5, RIOK1, GTF2F1, TBCK, EIF2AK2, EPHA1, MAPK3, MAP2K2, GRK6, MAPK1, NEK9, WHR1, STRADA, TYRO3, PASK, MARK4, BRD2, MAPK9, SNRK, GRK3, STK31, STK24, TRIM33, PHKG2, KSR1, WNK3, CILK1, ERBB4, NME2, STK39, PKN1, ALPK2, ROCK2, SRMS, STK35, RAF1, TRIM24, DCLK2, MOS, FASTK, RPS6KB2, WEE1, DCLK3, DAPK3, IRAK4, PAK3, BRD4, NEK5, KSR2, MAPK6, MAP4K5, TGFBR2, STK11, MOK, TBK1, TESK1, LATS1, CDK4, CDK12, ADCK5, TTK, PIK3CD, TSSK1B, PTK2B, JAK2, BAZ1A, MAP3K12, PDIK1L, ULK3, PLK1, MAP3K7, MAPK12, CLK3, NLK, MAP3K21, RPS6KB1, MAP3K9, STK32B, PRKDC, TRRAP, PRKAA1, NEK4, CDK17, NUAK1, PRKACB, TTBK2, CSNK1G1, MYLK, MAPK10, CSNK1A1, MAP3K13, SCYL3, EIF2AK4, ACVRL1, TESK2, CSK, CDK20, TAF1, ULK1, MAP4K2, KDR, PRKCB, NTRK3, STRADB, ABR, PAN3, PRKD2, CSNK1G3, CDK1, BMPR1B, LYN, CDK11B, CAMK2G, LMTK2, RIPK3, CAMK4, STK25, RIPK1, EPHB1, MAST2, MELK, FYN, FES, PDK1, NME1, EPHB6, TLK1, NTRK2, VRK2, PTK7, STK36, PDGFRA, BTK, CDK19, HIPK2, HIPK1, PRP4K, CAMK1, PAK2, RIPK2, STYK1, FLT3, RPS6KA3, MUSK, BLVRA, WNK1, ERN1, CHUK, PRKCE, DYRK1B, CDK10, AMHR2, OXSR1, WEE2, FGFR4, TAOK1, PRKD1, CDK15, PDGFRB, CDK7, EIF2AK3, CLK1, TEX14, BRSK1, SPEG, CDK16, ULK2, MAPK11, FGFR2, TNK1, KALRN, CDKL3, LCK, CDKL1, MKNK2, CDC42BPG, IRAK1, TSSK4, FAM20C, MAP3K14, DYRK2, BMPR2, SIK1, MAP4K1, NUAK2, LRRK1, MAP3K11, MAP3K6, STK17A, MAST1, FGFR3, EIF2AK1, TLK2, PAK5, EPHA7, CAMK2A, BRSK2, ADCK2, MAPKAPK2, MARK1, BLK, MATK, NPR1, RYK, YES1, AKT2, CAMK1D, HIPK4, CDK13, RPS6KA5, CDK14, BUB1, DYRK3, PNCK, RPS6KC1, IRAK3, AKT1, MAP4K4, MYLK3, AKT3, SRPK1, MYO3A, TRIM66, TTBK1, GUCY2D, ACVR2A, ACVR1, CDK9, CDK5, SIK3, MAPK13, LTK, FGR, EPHA2, CDKL5, MTOR, TSSK2, CDC7, MAST3, STK17B, PDPK1, BCKDK, ROR1, VRK3, ALPK1, PIM1, CIT, ACVR1B, MAST4, HUNK, GRK2, TRIB2, GUCY2C, FGFR1, GRK4, TRIB3, MAP3K3, PLK2, PRAG1, NEK11, SCYL2, PTK6, MYO3B, FLT4, BAZ1B, MINK1, RPS6KA2, MASTL, ROS1, INSRR, PRKCH, NEK2, MAP2K7, LIMK1, PRKCQ, EGFR, MAP3K10, TGFBR1, MAP3K8, RPS6KA1, MLKL, PIM3, FLT1, MAPK7, JAK3, NIM1K, TRIM28, MAP3K5, RIOK3, EPHA3, SGK1, JAK1, CDC42BPA, CLK4, ABL2, ATM, MERTK, NEK3, FRK, MAPK14, CSF1R, WNK2, IKBKB, TYK2, SBK3, ULK4, CDK11A, LATS2, PKN2, SMG1, CSNK1E, IKBKE, TSSK6, ANKK1, DYRK4, CSNK2A1, NEK1, STK40, TAOK3, CSNK2A2, RIOK2, GUCY2F, RET, RPS6KA4, CAMKV, PIK3CG, LIMK2, FER, DCLK1, PRKCG, CDK2, BUB1B, MAP2K3, PAK4, KIT, STK32C, MAP3K4, SRPK3, TRPM6, MAP3K20, INSR, MAP3K19, MAP2K1, DDR2, MAPK4, LMTK1, CAMK2D, ILK, PDK3, CDKL2, PRKCD, MST1R, NRK, ITK, PRKCA, STK26, ERBB3, MAP4K3, EPHB3, EEF2K, TEK, BMP2K, MYLK2, PAK6, TRIO, NPR2, CAMK2B, GRK5, SRPK2, AXL, ALPK3, PEAK1, SIK2, SLK, BRAF, OBSCN, SCYL1, PKMYT1, PSKH1, ERBB2, PLK4, DDR1, RPS6KA6, CDK3, ROCK1, UHMK1, DYRK1A, TNK2, ERN2, PRKG1, CDK18, DAPK1, PRKAA2, CDK8, ZAP70, CHEK2, EPHB2, TEC, DAPK2, MKNK1, BCR, PIM2, MARK3, PLK3, DSTYK, ABL1, PDK2, HASPIN, BMX, MAPK8, AAK1, GAK, BRD3

Column: supplementary_table_5_long_disorder_scores_bbaf662.xlsx-Sheet1-Kinase
Genes (256): PRKX, TRIM24, LRRK2, NUAK2, SPEG, MAP2K4, CSNK1A1, FGFR1, CILK1, BMP2K, GUCY2D, RPS6KA5, MAP3K6, MYLK3, STK36, MAPKAPK3, DYRK3, MAP4K3, TESK1, CDK12, PEAK1, TP53RK, PRKAA1, CSNK1D, GSK3A, MAST4, CERT1, KSR2, KALRN, MAPK4, MYO3B, MAST2, CSNK1G1, WNK2, PAK3, RPS6KB2, HUNK, SBK3, WNK3, ALPK2, PSKH1, ROS1, SRC, MARK2, NEK7, GTF2F1, RPS6KC1, ROR1, FASTK, EPHA5, ROCK2, CDC42BPA, MAP3K15, CLK4, PRKACA, PAK6, MOK, RNASEL, STK35, MAP2K6, PDGFRB, DCLK1, MAP3K11, MAP4K2, SRPK3, IRAK1, KSR1, PDPK1, CHEK2, TSSK1B, MAP3K21, MAP2K3, PLK1, STK33, MARK1, MAPK3, MAP4K1, MAP4K4, MARK3, MAP2K7, STK26, MAPK10, PRKD1, AURKB, MAPK7, CDK19, PKN1, CAMK2A, PRKACG, LATS1, BLK, DYRK1A, AAK1, PKN3, RPS6KB1, MAP3K20, WEE1, TYK2, ULK1, MINK1, CSNK1E, AKT1, STK39, CDK8, CDK11B, PRKAA2, STK3, TYRO3, PRKD3, RIPK4, CDC42BPB, MKNK1, ABL1, FYN, INSR, NRBP2, NUAK1, CAMK2B, CLK1, BRD4, WNK1, DSTYK, SRPK2, MAPK12, PTK2, MAST3, PIM2, BRD3, PAK1, CDK6, MAP2K1, ABL2, RIPK3, STK32C, CDC42BPG, LATS2, WEE2, HASPIN, ARAF, CDK11A, TTN, MAP3K9, MASTL, MAPK13, MAP3K10, PXK, EIF2AK1, EIF2AK3, TAOK2, TRIO, TAOK3, CAMK4, BRSK2, STK25, CAMKK2, PLK4, PRKCB, AXL, BRD2, PRKCI, DYRK2, PRKCG, TTBK1, MAPKAPK5, TEX14, MAPK9, STK17A, CDK13, AURKA, CSNK1G3, MAPKAPK2, TRIM33, CAMKV, MAPK11, IGF1R, TAOK1, DYRK4, DYRK1B, PRKCZ, RYK, STK11, CDKL5, IRAK2, MAP3K1, WHR1, CSNK1A1L, STRADA, MAP3K7, PRP4K, SIK3, CAMK1D, MAST1, GSK3B, PLK3, HCK, BUB1B, TAF1, SCYL1, PRAG1, LMTK2, EEF2K, PASK, SGK2, BRDT, TLK2, STK40, BRSK1, LTK, ALPK3, WNK4, STK4, BRAF, POMK, CHUK, DAPK3, PRKG2, PRKD2, PAK2, VRK1, PIK3R4, EIF2AK4, RPS6KA3, MARK4, SLK, MAP3K14, MTOR, PDGFRA, DCLK2, SGK3, CLK2, MAP3K12, TRIB3, STK24, SIK1, TTBK2, CAMKK1, ERBB2, LMTK1, CSNK1G2, FGFR2, FGFR3, OXSR1, NRK, TNIK, STK38, RPS6KA4, CDK16, TLK1, NRBP1, STK10, NEK6, NIM1K, SMG1, TAF1L, TRIM28, PAN3

Column: supplementary_table_6_long_stretch_inside_the_domain_fdh_bbaf662.xlsx-Sheet1-Kinase
Genes (32): SRPK2, EIF2AK3, TRIB1, RPS6KL1, PIM2, BRSK1, PRAG1, SGK2, DAPK3, CLK3, TP53RK, NEK9, PEAK1, EIF2AK4, MAPKAPK3, PXK, NRBP1, STK4, CAMK1G, TYK2, PRKCI, NRBP2, PKN3, SRPK1, SRPK3, STKLD1, PHKG1, CHUK, SGK3, CDK6, TAF1, RPS6KA4

Column: supplementary_table_7_short_stretch_inside_the_domain_fdh_bbaf662.xlsx-Sheet1-Kinase; supplementary_table_7_short_stretch_inside_the_domain_fdh_bbaf662.xlsx-Sheet2-Kinase
Genes (88): PDIK1L, CDK2, JAK3, CDKL1, KDR, SRPK3, CDKL3, DYRK1B, TTN, EIF2AK3, TBK1, FLT4, MAP2K1, JAK1, STRADB, PRKAA2, ULK4, MAK, STK36, MAST3, CAMK2G, PRAG1, CAMK2D, OBSCN, HIPK4, NEK5, MOK, MAST1, AKT3, CDK4, PXK, FLT3, TSSK3, IKBKB, SRPK2, CDKL4, MAP4K3, CILK1, PAK5, EIF2AK1, RPS6KB1, CDKL2, CSNK1A1L, ALPK3, RPS6KA4, MAP3K21, UHMK1, DYRK2, MTOR, EIF2AK2, PINK1, GRK7, NEK8, CDK7, TAF1, TSSK1B, ULK3, MAP2K2, NRBP2, SRPK1, ADCK2, DAPK1, MASTL, MAST2, DDR1, DYRK3, SCYL1, SPEG, ULK1, NEK1, STRADA, RPS6KL1, NEK3, MAP3K15, NEK2, MKNK1, CDK5, BRSK2, CDK20, SCYL3, PHKG2, DYRK1A, CDK1, TSSK2, MAP4K5, IKBKE, FLT1, AMHR2

Column: supplementary_table_8_long_stretch_outside_the_domain_fdh_bbaf662.xlsx-Sheet1-Kinase; supplementary_table_8_long_stretch_outside_the_domain_fdh_bbaf662.xlsx-Sheet2-Kinase
Genes (287): PRKD3, STK4, IGF1R, CILK1, CERT1, PSKH2, TRIM28, TTBK1, CDC42BPB, ROR2, MAP4K4, AAK1, CSNK1G3, MAP2K6, SRC, ATM, MAPKAPK2, EPHB2, MAP3K6, SCYL1, MKNK1, CAMK2B, POMK, PRKCE, BCR, MASTL, TEX14, HASPIN, BRSK2, EIF2AK2, MAP2K7, CAMK1D, AXL, MARK4, LMTK1, MAP3K15, LIMK1, STK33, MAP3K7, NEK3, CLK4, MAST4, BAZ1A, TRIM24, BMP2K, AKT1, PAK3, ROR1, DSTYK, CSNK1G1, SRPK3, GSK3A, STK26, PKN1, LMTK3, RAF1, FGFR2, STK32C, AURKB, PRKX, KSR1, HIPK2, SCYL2, STK17B, PDGFRA, NEK9, NUAK1, LMTK2, RPS6KA4, EIF2AK3, PRKAA1, MAP3K9, PRP4K, DYRK1B, STK25, MTOR, PRKAA2, PRKCI, ERBB2, MAP2K4, DYRK3, MOK, CIT, LRRK1, MAPK8, SIK3, DCLK1, GSK3B, PRKACA, EIF2AK4, ULK1, EIF2AK1, AURKC, RPS6KB1, PAK2, PASK, MYLK3, BUB1B, BAZ1B, STK10, IRAK2, SRPK1, CAMKK1, BRD3, MAPK13, MAST2, HCK, MARK3, SBK1, BRD2, ROS1, WEE1, STK3, CLK1, SPEG, TAOK3, BRAF, MAPK9, RIPK4, WNK4, TNNI3K, MARK1, MAP4K3, ALPK3, ROCK2, WHR1, STK39, DCLK2, OBSCN, PRKCB, CAMK2A, VRK1, OXSR1, CHEK2, MAP3K14, AURKA, PRKACG, MAPK4, SNRK, CDK12, INSR, CDK8, CDK11B, DMPK, NEK5, TNIK, CSNK1G2, PAK1, PRKD2, RSKR, MAP3K4, EEF2K, MYLK, MARK2, TRRAP, GTF2F1, CAMKK2, STK40, STK36, SLK, VRK3, WNK3, MAPK10, MAPK15, EPHA5, TSSK1B, MAST3, MAST1, PDPK1, RIOK1, MAP3K20, DYRK4, PRKG2, MYO3B, MAP3K2, MAP2K1, CDK16, KSR2, GAK, CDK13, CDC42BPA, CSF1R, RPS6KA5, LATS2, MINK1, ARAF, RIOK2, IRAK1, CAMKV, SBK3, DYRK1A, TESK2, MAP3K13, RPS6KC1, PLK2, TRIO, FGFR1, STK11, ALK, RPS6KB2, CSNK1A1L, LTK, INSRR, CDK11A, DCAF1, NEK10, MAP3K11, MAPK3, TRIM66, SMG1, MAP3K10, CSNK1D, BRDT, WNK2, TAF1L, WEE2, COQ8A, STK38, SGK3, PKN3, PEAK1, CAMK4, NEK7, RNASEL, TAOK1, PAK4, MAP3K1, ABL1, TESK1, STK35, PKDCC, PSKH1, PRKCZ, BRSK1, MYLK2, SRPK2, MAPK12, TLK1, LATS1, MAP3K12, HUNK, CSNK1A1, MAP3K21, PLK3, KALRN, STK24, CDK19, FGFR3, MAPK11, DYRK2, CSNK1E, PLK4, RYK, NUAK2, NEK11, SCYL3, MAP2K3, PRKD1, CLK3, STK17A, MAPK7, TAOK2, ABR, PLK1, TLK2, TTN, PRAG1, ERN1, NRK, MAP4K1, PDGFRB, FASTK, SIK1, WNK1, SIK2, NLK, CDC42BPG, ABL2, TRIM33, BRD4, RPS6KA3, CLK2, PTK2, NEK1, EPHB6, FYN, SBK2

Column: supplementary_table_9_short_stretch_outside_the_domain_fdh_bbaf662.xlsx-Sheet1-Kinase
Genes (474): HIPK3, STK32C, GRK4, GRK6, ABR, PRKCD, TAF1L, AURKC, CHEK2, BMPR1A, TRIM66, CIT, TGFBR1, INSR, DAPK1, GTF2F1, MINK1, MAP3K12, RAF1, SRMS, IRAK1, WNK3, CERT1, CDK18, CAMK4, MAP3K19, CAMK1, MKNK2, YES1, EPHB2, RPS6KA5, CAMK1D, CDKL3, MAP3K10, FGFR4, ERBB3, CDK14, EPHA1, PRKCH, MAPKAPK3, TRPM7, GUCY2C, ALK, BRAF, BAZ1A, STK11, MAST2, LIMK1, PAK3, ROR1, DCLK2, MAP3K9, DMPK, IKBKB, AKT2, EPHB4, ALPK3, SCYL1, DDR2, BCR, ULK1, CDK20, MOK, VRK1, BRD3, EEF2K, ERN1, GRK2, SGK1, SRPK1, MARK2, COQ8A, KSR1, SIK2, NUAK1, CDK10, RET, ROCK1, MAPK9, ACVR2A, EPHA5, EPHA6, TNNI3K, WHR1, EGFR, ATM, WNK2, MAP3K3, CHEK1, MAPK7, KALRN, ANKK1, PIK3R4, INSRR, GRK7, CDK3, TNIK, ERN2, SPEG, MAP3K2, HUNK, TESK1, RPS6KA6, CSNK1G3, BRDT, ALPK1, JAK1, GRK5, PLK3, GSK3B, IRAK2, TAOK2, CDK15, GRK1, LMTK3, STK25, MAPK12, CDKL4, PSKH2, AMHR2, RYK, BUB1, JAK2, DYRK1B, NRK, KIT, FLT4, EIF2AK4, EPHB3, MAPK13, CDK11B, AXL, TAF1, CDK7, SCYL2, LRRK2, EIF2AK3, PKN1, TSSK1B, TRIM33, MAP3K8, MAPK11, LMTK1, HIPK1, CSNK1G1, BRD4, BRSK1, DYRK4, STK17A, RPS6KA1, MAST4, NEK6, IGF1R, MAST1, PDGFRB, CDK8, UHMK1, TRIO, CSNK1E, CAMKK2, WNK4, MLKL, WEE1, MOS, GSK3A, MYLK3, CAMK2D, OXSR1, STK40, CILK1, MUSK, BLVRA, STK35, ULK3, DDR1, FLT1, MAP4K5, CDK12, PKDCC, MYLK, DYRK2, CAMK2A, PASK, PDK4, MAPK3, BAZ1B, PBK, NRBP1, MAP4K2, TNK1, IRAK4, ACVR1, RIPK4, DAPK2, TLK2, ACVR1C, EPHA8, AAK1, CSNK1D, TTBK1, CDK16, CDC42BPG, IRAK3, MAP3K11, EPHA4, PKN3, PRKCQ, CDKL5, EPHA2, EPHA10, NPR2, MKNK1, CDK13, SIK1, ADCK2, TYK2, BMX, TEK, TRIM28, TEX14, STK31, CDK9, MAP3K6, BLK, STRADA, MAPK15, MYO3A, NTRK1, DCLK3, NEK2, EIF2AK2, LATS1, MAP3K4, MAPK1, PXK, CAMKK1, SRPK3, GUCY2D, TSSK2, STK32B, CASK, PAK5, PRKD3, NPR1, PRKCB, CAMK2B, MARK3, STK17B, PDK3, RIPK2, MAP2K2, SLK, MAK, PEAK1, NLK, EPHA3, MYO3B, ROS1, BTK, PRKAA1, CSF1R, NEK1, FGFR1, MAP3K1, MERTK, JAK3, SGK2, AKT3, RNASEL, MARK1, LRRK1, PRKD2, ROR2, PRP4K, MARK4, PLK1, MATK, TRIB2, FRK, COQ8B, ABL2, RIPK3, CLK3, STK24, HASPIN, TBK1, MAPK8, STK16, ILK, KDR, MAP3K5, TBCK, GAK, PRAG1, PDGFRA, RPS6KC1, PHKG2, CLK4, PAK4, MYLK4, MAPK14, MET, BUB1B, ADCK1, STK38L, SIK3, BRD2, TRIB3, CDC42BPB, PRKACB, KSR2, PRKCG, MAP3K13, RPS6KA3, RIPK1, FGFR2, DCAF1, EPHA7, ULK4, ROCK2, ERBB2, MAP3K15, PDK1, WNK1, RIOK3, PKN2, NEK5, TRIM24, ULK2, GRK3, LTK, MAPK6, MAP4K4, NUAK2, DAPK3, LMTK2, MAPK10, ABL1, PIM1, CLK1, TTN, PAK1, MAP3K7, TSSK6, SMG1, MAP2K3, PRKAA2, EPHB1, MAPKAPK5, MAPK4, PDPK1, HIPK2, FGFR3, NTRK2, ACVR2B, PSKH1, MAPKAPK2, NEK4, BMP2K, NTRK3, SBK3, PRKDC, CDK17, TTK, RPS6KB1, NEK10, WEE2, PKMYT1, LCK, TLK1, STK26, CSNK1A1, ACVRL1, EPHB6, BMPR1B, NEK3, CSK, DCLK1, MST1R, TAOK3, MAST3, STRADB, STYK1, TSSK3, MAP2K5, FER, CAMKV, MAP3K14, PTK7, FGR, STK36, PRKX, FLT3, RIOK1, TESK2, DYRK1A, FASTK, MAP4K3, TEC, SYK, TRPM6, PTK2, PAK2, ATR, RPS6KA4, PRKG1, RPS6KA2, CDKL2, MAP4K1, STK39, TIE1, PIM3, AURKA, DSTYK, TRRAP, MAP3K21, CSNK2A2, BRSK2, LYN, TYRO3, FES, CDK19, TAOK1, CDKL1, TGFBR2, PTK6, BMPR2, ERBB4, ZAP70, PLK4, NIM1K, NEK11, STK32A, MAP3K20, ALPK2, SBK1, PNCK, PRKD1, TTBK2, PRKCA, CSNK2A1, CDC7, PLK2, LIMK2, RPS6KB2, ACVR1B, TRIB1, CDK11A, PAK6, PTK2B, MAP2K7, SNRK, IKBKE, OBSCN, TNK2, AKT1, PINK1, NEK9, RPS6KL1, VRK2, STK10, CAMK2G, MASTL, HIPK4, FYN, MELK, MTOR, CAMK1G, TSSK4, CDC42BPA, LATS2, RIOK2, MYLK2, ITK

Column: supplementary_table_10_outside_the_domain_piked_pocked_paked_bbaf662.xlsx-Sheet1-GENE; supplementary_table_10_outside_the_domain_piked_pocked_paked_bbaf662.xlsx-Sheet1-Kinase
Genes (140): CDK11A, MAP4K3, BRAF, CDK16, MAP3K1, PKN2, RPS6KA1, MAP3K21, WNK1, TRIO, TNIK, ROR1, LMTK2, SCYL2, TRIB3, NEK4, TAOK3, RIPK4, ANKK1, MYLK, STK10, CIT, MAP4K1, EIF2AK4, TLK1, STK11, PRKG1, CHEK1, CDK17, MAP3K20, ULK2, OBSCN, TESK2, PAK2, PIK3R4, ERBB3, RPS6KB2, CSNK1G1, TNK1, CLK1, SIK1, VRK3, PEAK1, GRK7, MAP4K2, GRK2, MAP4K4, MKNK2, ULK1, IRAK2, STRADA, MARK2, CDC7, SCYL3, CDK13, SRPK2, MATK, RPS6KA4, CDC42BPG, ARAF, VRK2, PRAG1, PAK3, STK39, CDC42BPA, SIK3, PRKG2, SNRK, MYLK2, DCLK2, HIPK4, STK17B, OXSR1, DAPK2, MAP3K11, CAMK2A, PTK7, MYLK3, GAK, PKN1, SRPK1, MAST2, SCYL1, CDK12, NEK1, MAP3K2, TTBK1, CAMKK1, MAP3K3, BRSK2, VRK1, MAP3K6, GRK1, CAMK2G, DCLK1, STK17A, CLK2, CLK4, DAPK3, BRSK1, MAST3, AAK1, CSNK1E, CDC42BPB, SPEG, TLK2, STK32C, MAP3K12, BMP2K, ROR2, WEE1, TESK1, RAF1, STK33, TAOK2, WNK2, PRKCE, TBCK, EIF2AK1, KSR1, MAP3K10, MAP3K7, CDK18, PLK4, GRK5, ULK4, IRAK1, CSNK1G3, CLK3, TAOK1, MYO3B, LRRK2, CAMK2D, NEK9, CSNK1D, CDK8, STK3, RPS6KA3, NEK3, RPS6KC1

Column: supplementary_table_11_inside_the_domain_piked_pocked_packed_bbaf662.xlsx-Sheet1-GENE; supplementary_table_11_inside_the_domain_piked_pocked_packed_bbaf662.xlsx-Sheet1-Kinase
Genes (11): CDK7, CDK5, CDK1, MAP2K1, MAPKAPK3, MAP2K2, CILK1, CHUK, DYRK3, CDK2, CDK6
